Paper: PMC12493055
Source: Rummagene, which extracts columns of genes from supplementary tables. Genes are given as human symbols even where the study used another organism, and not in the table's order.

Column: awaf235.nxml-Table_3-Gene
Genes (28): ADCY6, AZIN2, BBS12, C2orf68, CCR10, CD14, CMKLR1, CYP2S1, DYRK1B, EPHB2, FNIP2, GOLPH3, KDM4C, LAMTOR2, LYSMD2, MSMO1, NCKAP1L, NUDT4, PCDHA8, PLLP, POGLUT3, RCAN1, RELL1, RFFL, TMEM14C, TOPBP1, TPK1, TTLL5

Column: awaf235_supplementary_data.xlsx-Supplementary_Table_2-Supplementary_Table_2_Curated_list_of_genes_associated_with_ALS_risk_together_with_evidence_for_association
Genes (258): ADAMTS20, ADARB1, ADGRL3, AGT, ALAD, ALK, ALS2, AMPH, ANG, APEX1, APOE, ARSG, ASIC2, ATP23, ATXN2, B4GALT6, BBS9, BCL11B, BCL6, C7orf57, C9orf72, CCS, CDH13, CDH22, CELF4, CGNL1, CHCHD10, CHGA, CHGB, CHMP2B, CHRM1, CNOT1, CNTF, CNTN4, CNTN6, COL4A1, CRIM1, CRYM, CSNK1G3, CST3, CSTF2T, CYP2D6, DAB1, DAO, DAZAP1, DBF4B, DCTN1, DGKB, DGKD, DHFR, DHX38, DIAPH3, DISC1, DNAJC7, DOC2B, DPP6, DSC3, DYNC1H1, EFEMP1, EHMT1, EIF5A, ELAVL1, ELAVL2, ELAVL3, ELAVL4, ELL, ELP3, EPHB3, EPO, ERBB4, EWSR1, F7, FAM151A, FARS2, FBXO15, FBXO8, FEZF2, FGGY, FHDC1, FIG4, FMO1, FOXA1, FOXA2, FOXF2, FOXK1, FUS, G3BP1, G3BP2, GEMIN2, GLE1, GLT8D1, GNG7, GPR132, GPR26, GRB14, GRIA2, GRK3, GRN, GYPC, HDAC10, HEXA, HFE, HNRNPA0, HNRNPA1, HNRNPA1L2, HNRNPA2B1, HNRNPA3, HNRNPAB, HNRNPD, HNRNPH1, HNRNPH3, HOXD8, HS3ST2, IFT74, IKZF2, IL18RAP, IL2RB, IQGAP2, ITGA2, ITPR2, IZUMO1R, KDR, KIF13A, KIFAP3, KRTAP21-2, KTI12, LIF, LIPC, LOX, LUM, MAGI2, MAPT, MATR3, MBTPS1, MSI2, MTHFR, NAIP, NCBP1, NCBP2, NCKAP5, NEFH, NEFL, NEFM, NEK1, NELL1, NETO1, NFIA, NOS3, NOX4, NT5C1A, NTM, ODR4, OGG1, OMA1, OPTN, OR5B3, PARP8, PCF11, PCP4, PCSK5, PDE4B, PFN1, PFN2, PFN3, PLEKHO2, PLXDC2, PON1, PON2, PON3, PRDM1, PRPH, PSEN1, PSPC1, PTPRT, PVR, RAMP3, RAN, RANGAP1, RAP1GAP2, RBFOX1, RBM14, RBM33, RBMS1, RNF14, RNF19A, RNF6, SCN7A, SELL, SEMA6A, SETD7, SETX, SFPQ, SHROOM3, SIGMAR1, SLC11A2, SLC1A1, SLC1A2, SLC25A26, SLC39A11, SLCO3A1, SMN1, SMN2, SNCG, SOD1, SOD2, SOX21, SOX5, SPAST, SPG11, SPG7, SQSTM1, SRCAP, SRRT, SS18L1, SSB, STARD13, SUN3, SUSD1, SYT9, TACR2, TAF15, TAFA5, TARDBP, TBC1D32, TBK1, TCEA1, TIA1, TIAL1, TIAM2, TMCC2, TMEM106B, TRPM4, TUBA4A, TUFT1, TXNRD1, UBQLN1, UBQLN3, UNC13A, UPF2, UTP6, VAPB, VCL, VCP, VDR, VEGFA, VEGFB, VEGFC, VPS54, WDR1, WDR7, WNT9A, XPO1, XRCC1, ZFP64, ZNF410, ZNF512B, ZNF746, ZNF778
